Paper: PMC8863262 (part 2 of 3)
Gene lists read by software from the paper's tables and supplementary files (Rummagene). Names were converted to human gene symbols, whatever the organism studied; row order is not kept.

Column: pbio.3001317.s017.xlsx-A375-Identifier
Genes (1868): A4GALT ABCA6 ABCA8 ABCB4 ABCC3 ABCC8 ABCG1 ABCG5 ABHD1 ABI3BP ACADL ACAN ACBD7 ACE ACKR3 ACOT11 ACOT13 ACOX2 ACP3 ACRBP ACRV1 ACSBG1 ACSL4 ACSL6 ACTC1 ACTMAP ACVR1C ACYP2 ADAM12 ADAMTS1 ADAMTS12 ADAMTS3 ADAMTS4 ADAMTS5 ADAMTS8 ADAMTSL1 ADARB2 ADCY1 ADCYAP1R1 ADGRF3 ADGRF5 ADGRL4 ADH1C ADI1 ADM ADM2 ADO ADPRHL1 ADRA1B ADRA1D ADTRP AFAP1 AGAP2 AGMO AGPAT4 AGRN AGTR1 AHNAK AHNAK2 AIFM3 AK5 AK9 AKAP12 AKAP13 AKAP5 AKR1B10 AKR1E2 AKT3 ALDH4A1 ALDH5A1 ALDOC ALOX15B ALOXE3 ALPK2 ALX4 AMACR AMMECR1 ANG ANGPT4 ANGPTL1 ANKK1 ANKRD10 ANKRD22 ANKRD24 ANKRD29 ANKRD33B ANKRD34A ANKRD46 ANKRD52 ANKRD6 ANKRD65 ANLN ANO2 ANO4 ANO5 ANTXR1 AOAH AOC3 AOX1 AP3B2 APLN APLP2 APOBEC3A APOBEC3B APOC1 APOD APOL3 AQP3 AQP5 AQP7 ARHGAP25 ARHGAP30 ARHGAP39 ARHGDIB ARHGEF16 ARHGEF28 ARHGEF5 ARID3A ARL15 ARL6IP1 ARMC10 ARMC12 ARMH1 ARTN AS3MT ASAP2 ASAP3 ASB2 ASIC2 ASTN1 ATF3 ATF5 ATOH8 ATP1A3 ATP1B2 ATP2A3 ATP6V1G2 AURKA AUTS2 AXIN2 AXL B3GALT2 B3GNT5 B4GALNT3 BAALC BACH2 BAHCC1 BAIAP3 BAK1 BANK1 BBS10 BCAR1 BCAS3 BCL11B BCL2A1 BCORL1 BDNF BEND5 BEND7 BEST3 BEX5 BFSP1 BHLHE40 BICC1 BMF BMP2 BMP7 BNIP3L BNIP5 BOC BPNT1 BRI3BP BRINP2 BRME1 BRMS1L BSCL2 BTBD19 BZW1 C10orf95 C11orf71 C11orf86 C11orf96 C12orf76 C14orf132 C16orf54 C17orf107 C17orf58 C18orf32 C1QL1 C1QL4 C1orf115 C20orf144 C22orf15 C2orf72 C3 C5orf58 C6orf118 C6orf120 C7 C7orf57 C8orf48 C8orf58 C9orf152 CA12 CA2 CA9 CABLES1 CACNA1H CACNA2D2 CACNG7 CALB1 CALB2 CALCRL CAMK1 CAMK2A CAND2 CAP2 CAPN3 CAPN5 CARD16 CARNS1 CASS4 CASTOR1 CATIP CATSPERE CATSPERZ CAV2 CAVIN2 CBLB CBLN3 CBS CBX7 CCDC106 CCDC107 CCDC134 CCDC148 CCDC15 CCDC150 CCDC154 CCDC167 CCDC169 CCDC184 CCDC188 CCDC88C CCER2 CCL2 CCL26 CCN1 CCN2 CCN5 CCNA1 CCNB1 CCNB2 CCND1 CCR10 CCR4 CD163 CD163L1 CD177 CD200 CD247 CD34 CD40 CD53 CD82 CDC25C CDC34 CDC42BPG CDC42EP5 CDH10 CDH15 CDH18 CDH23 CDH5 CDHR1 CDIPT CDK1 CDK16 CDKL4 CDKN1A CDKN1C CEBPA CECR2 CELF6 CEND1 CENPE CENPW CEP128 CEP15 CEP162 CEP295NL CEP85L CERS4 CES3 CFAP206 CFAP300 CFAP43 CFAP45 CFAP46 CFAP52 CFAP57 CFAP58 CFHR1 CGN CHAC1 CHD7 CHIC1 CHRD CHRDL1 CHRFAM7A CHRNA1 CHRNA3 CHRNA7 CHRNA9 CHRNB2 CHST1 CHST12 CHST15 CHST4 CHST6 CIB2 CIMAP1D CIMAP3 CIMIP2C CIMIP5 CITED2 CITED4 CKMT1A CKMT1B CLCF1 CLCNKB CLDN2 CLDN4 CLIC4 CLIP2 CLIP4 CLN6 CLSTN2 CMIP CMTM5 CNBD2 CNGA1 CNKSR1 CNOT3 COBL COCH COL11A1 COL12A1 COL13A1 COL14A1 COL28A1 COL4A4 COL5A1 COL8A2 COL9A1 COLEC11 COLQ CORO2A COX15 COX6A1 CPA4 CPE CPEB2 CPEB3 CPEB4 CPNE2 CPNE3 CPNE7 CPNE9 CRABP1 CREBRF CRIP1 CRIP3 CRISP2 CRISPLD1 CRISPLD2 CRLF1 CRMP1 CRNN CSF2 CSMD2 CSMD3 CSRP2 CT55 CTH CTIF CTLA4 CTSH CTSO CTSV CUBN CX3CL1 CXCL17 CXCL3 CXCL8 CYP26B1 CYP2C18 CYP2S1 CYP3A5 CYP4F2 CYP4F3 CYP4X1 CYP7B1 CYS1 DACH1 DAND5 DBF4B DCAF4L1 DCC DCHS1 DCLK1 DCST2 DCT DDAH1 DDN DEFB124 DENND1B DENND1C DENND2A DENND2C DENND5B DEPDC1B DEPP1 DFFB DHRS2 DICER1 DIO2 DIRAS1 DIXDC1 DLGAP5 DLL1 DLX3 DMAC2 DMBX1 DMKN DNAAF11 DNAH11 DNAH12 DNAJC1 DNAJC10 DNER DNM3 DOC2A DOCK10 DOCK2 DOCK3 DOCK6 DPPA2 DRAXIN DRC10 DRC2 DRICH1 DSG2 DSN1 DSP DTNA DTX1 DTX4 DUSP5 DUSP9 DYNAP DYNLT3 DYNLT4 EBF1 EBF2 EBI3 ECM2 EDA EDARADD EDN1 EDN2 EEF1A2 EFCC1 EFHD1 EGR2 EHF ELAPOR1 ELFN2 ELK3 ELOVL2 ELOVL3 ELOVL7 EMC6 EMID1 EMILIN3 ENC1 ENPEP ENPP1 ENPP2 ENPP5 ENTPD7 EPB41L5 EPCAM EPDR1 EPHA10 EPHB1 EPHB3 EPHB6 EPHX1 EPN3 EPS8L1 EPSTI1 EPX ERBB2 ERFE ESPNL ESR1 ESYT3 ETFRF1 ETNPPL ETS1 ETV7 EVA1A EVPL EXOC3L1 EXT1 F11R F2 F2RL2 F8 FA2H FAAP24 FABP4 FAIM2 FAM131B FAM149A FAM149B1 FAM167B FAM222B FAM227B FAM241B FAM43A FAM47E FAM53A FAM78A FAM78B FAM81A FANCI FARS2 FAT3 FAXDC2 FBLL1 FBLN1 FBLN5 FBLN7 FBN2 FBP1 FBXL20 FBXL22 FBXO10 FBXO16 FBXO27 FBXO6 FCGRT FCMR FCRLB FDCSP FES FFAR1 FGD3 FGF1 FGF2 FGFBP2 FGFR2 FGFR4 FHIP2A FILIP1L FJX1 FKBP7 FLG FLI1 FLRT1 FLT4 FMO5 FMOD FN1 FNDC3A FNIP2 FOLH1 FOLR1 FOXA3 FOXD3 FOXI3 FOXM1 FRAS1 FREM2 FRK FRMPD1 FRMPD4 FRRS1 FRS2 FSCN2 FSTL1 FTCD FUOM FUT1 FUT4 FXYD1 FXYD3 FXYD6 FXYD6-FXYD2 FXYD7 FZD4 FZD8 FZD9 G3BP1 GAA GABARAPL1 GABRA5 GABRA6 GABRD GABRG3 GABRR2 GAL GAL3ST4 GALNT12 GALNT13 GALNT4 GALNTL6 GAP43 GAREM1 GAST GATA3 GBP2 GBX2 GCHFR GCNT1 GCNT2 GCNT3 GDF15 GDPD2 GFI1 GGT5 GIMAP1-GIMAP5 GIMAP5 GIMAP6 GJB1 GJB2 GJB4 GK5 GLDC GLDN GLI2 GLIPR1 GLIPR1L2 GLIS1 GLP2R GLUL GMFB GNA13 GOLGA8H GOLGA8N GPAT3 GPC2 GPD1 GPER1 GPIHBP1 GPM6A GPM6B GPNMB GPR132 GPR137B GPR179 GPRC5B GPRC5C GPX7 GRB10 GRHL1 GRHL3 GRID1 GRIN2B GRIN2C GRIN2D GRM5 GRM7 GRPR GRTP1 GSG1 GSK3B GTSE1 GXYLT1 GYPE H2AC11 H2AC15 H2AC25 H2AC6 H2AC8 H2BC11 H2BC12 H2BC15 H2BC18 H2BC21 H2BC5 H2BC6 H2BC9 H3C10 H3C13 H3C6 H4C12 H4C16 H4C8 H4C9 HABP4 HACD2 HAPLN2 HAPLN3 HAPLN4 HAS2 HAS3 HBA1 HBP1 HBS1L HCN2 HDAC4 HDAC9 HDHD3 HECW1 HEG1 HERC5 HES7 HFE HHIP HHIPL1 HIC1 HIPK3 HJURP HMGA2 HNRNPH2 HNRNPUL1 HOGA1 HOXA13 HOXA7 HOXC11 HOXD11 HPCAL4 HPGD HPX HS6ST1 HSD11B1 HSD17B3 HSD3B1 HSD3B2 HSP90AA1 HSPA12A HSPB3 HSPG2 HTRA3 HYAL1 HYDIN IDS IDUA IER3 IER5L IFI44L IFITM10 IFNLR1 IGF2 IGF2BP3 IGFBP5 IGFBPL1 IGFN1 IGSF1 IGSF11 IGSF8 IGSF9 IHH IKZF2 IKZF4 IL10RA IL16 IL1A IL2RB IL2RG IL37 IL6R INHA INIP INSYN1 INSYN2B INTS6L IP6K3 IPO9 IQANK1 IQCM IRF5 IRF6 IRGM IRS1 IRS2 ITGA10 ITGA11 ITGB4 ITGB8 ITGBL1 ITIH3 ITIH6 ITPKA ITPRID1 JADE2 JAKMIP2 JCAD JPH2 JPH4 JUN JUP KBTBD11 KCNAB2 KCNC1 KCNC3 KCNC4 KCND2 KCND3 KCNH1 KCNH2 KCNH5 KCNIP1 KCNIP3 KCNJ10 KCNJ11 KCNK2 KCNK3 KCNK5 KCNMA1 KCNMB4 KCNN2 KCNN3 KCNQ3 KCNQ4 KCNV1 KCTD16 KDELR3 KEAP1 KIAA0040 KIF12 KIF17 KIF18A KIF1A KIF25 KIF2C KIF4A KIF6 KIRREL2 KISS1 KIT KLF12 KLF4 KLF7 KLHDC1 KLHDC7A KLHL11 KLHL15 KLHL3 KLHL38 KLK1 KLK6 KLRG1 KNL1 KPNA2 KPNA5 KRT13 KRT14 KRT15 KRT19 KRT32 KRT34 KRT6A KRT6B KRT80 KRT83 KRT9 KRTAP2-3 KRTAP4-11 KRTAP4-7 KRTAP4-8 KRTAP4-9 KSR2 L3MBTL3 LAD1 LAMC3 LARGE1 LARGE2 LBH LCK LCN2 LEKR1 LEMD1 LGALS7B LHX6 LIMK1 LIN28B LIPC LLGL2 LMNTD1 LMO1 LMO2 LMO7 LMOD3 LMTK3 LMX1B LNP1 LNPEP LOC102723996 LOC102724428 LOC102724560 LOC122455342 LOXL2 LOXL3 LPAR1 LPAR2 LPAR5 LPCAT3 LRFN4 LRFN5 LRG1 LRIG1 LRP1 LRP3 LRP4 LRRC15 LRRC20 LRRC3 LRRC46 LRRC49 LRRC4C LRRC7 LRRC75B LRRIQ1 LRRN4 LSR LTA LTBP1 LTK LUM LY6D LY6K LY96 LYG1 LYPD3 LYPD6B LYRM9 MACROD2 MAD2L2 MADCAM1 MAFA MAFB MAFK MAGEB6 MAGEB6B MAGEC3 MAGI2 MAK MAML3 MAN1C1 MAOB MAP2 MAP3K15 MAP3K7CL MAP3K8 MAP6D1 MAPK10 MAPK13 MAPK15 MAPK4 MAPKAPK2 MAPRE1 MARCHF4 MARCKS MAT1A MATN3 MBL2 MBNL3 MBOAT4 MC5R MCEMP1 MCF2L MCF2L2 MCM7 MDGA1 ME3 MEAK7 MED24 MEGF10 MEI4 MERTK MESP1 METRN METTL1 MFAP3L MGAT4A MICU3 MIMS2 MIOX MKNK2 MLEC MMAA MME MMP24 MMP24OS MMP3 MMP9 MNS1 MON1B MOSPD2 MPP2 MPRIP MR1 MROH7 MS4A15 MSC MSL2 MSRB3 MSS51 MT1F MT1X MTARC2 MTHFD2 MTRF1L MTUS2 MUC15 MUC16 MUC20 MVB12A MVP MYC MYH2 MYH7B MYL11 MYL2 MYO1A MYO1D MYO1G MYO7A MYOM1 MYOM3 MYORG MYOZ1 MYPN MYRF N4BP3 NABP1 NALCN NAPEPLD NAT14 NAT2 NAV3 NCKAP1L NCR1 NCS1 NDNF NDP NDRG2 NDST3 NECTIN1 NEDD4 NEK10 NEK2 NEK3 NEURL1B NEURL3 NEUROG2 NEXN NFASC NGF NHLH2 NIBAN1 NID2 NIM1K NKAIN1 NKD1 NKD2 NLK NLRP1 NLRP11 NLRP12 NLRP3 NLRP7 NME9 NMNAT2 NOD1 NOD2 NOG NOS1AP NOTCH2NLA NOXRED1 NPAS2 NPB NPFFR1 NPIPB9 NPM2 NPPB NPPC NPTX1 NPTX2 NPW NPY NPY1R NR0B1 NR4A1 NR4A2 NR4A3 NRG4 NRIP3 NRTN NSG1 NT5DC2 NT5DC3 NT5E NTN4 NTN5 NTRK1 NTS NTSR1 NUAK1 NUDT8 NUP210 NUTM2D NWD1 NWD2 NXN NXNL2 NXPH2 NXPH3 NXPH4 NYNRIN OAF OAS1 OASL OBSCN ODAPH ODC1 OGFRL1 OLFM2 OLFML3 OLR1 OMD OMP ONECUT1 OPN3 OPRL1 OR4N2 OSGIN1 OTOP2 P2RY1 P3R3URF-PIK3R3 PACSIN3 PADI3 PAEP PALD1 PALM3 PALMD PANX2 PAPPA PAPSS2 PAQR5 PAQR9 PARVG PATL2 PAX4 PAX6 PBK PBXIP1 PCDH15 PCDH20 PCDHB1 PCDHB9 PCSK1N PCSK2 PCSK6 PDCD1LG2 PDE1C PDE2A PDE4B PDE4C PDE5A PDE6A PDE7B PDGFB PDGFD PDGFRB PDK3 PELI2 PEX39 PFKFB1 PGBD5 PGM2L1 PHETA1 PHOSPHO1 PHYHIP PI15 PI16 PIANP PID1 PIERCE1 PIGZ PIK3AP1 PIK3R2 PIK3R3 PIK3R6 PIM1 PIMREG PKD1L2 PKD2 PKHD1L1 PKIB PKP3 PLA2G4C PLAGL1 PLAT PLAU PLCG2 PLCXD3 PLD4 PLEKHA6 PLIN4 PLIN5 PLK1 PLPPR5 PLTP PMEL PMEPA1 PMF1 PMF1-BGLAP PNCK POC1B-GALNT4 PODXL POLA2 POLE2 POR POSTN POTEC POU2F3 POU3F1 POU5F1B POU6F1 PPCDC PPEF1 PPFIA2 PPFIBP2 PPL PPM1H PPP1CA PPP1R1B PPP1R1C PPP2R2C PPP2R3B PPP3CB PRADC1 PRAF2 PRAMEF12 PRAMEF20 PRAMEF4 PRAMEF8 PRDM1 PRDM12 PRDM16 PRF1 PRG2 PRIMA1 PRKAG2 PRKCA PRKCE PRKCG PROB1 PRPH PRR11 PRR29 PRR5L PRR9 PRRT1 PRRT2 PRRX2 PRSS23 PRSS35 PRX PSAPL1 PSAT1 PSD2 PSG1 PSG4 PSG9 PSORS1C1 PTCHD4 PTGDR2 PTGER4 PTGFR PTGS2 PTK2 PTPN6 PTPN7 PTPRD PTPRH PTPRM PWWP3A PXDN PXMP4 QPRT QTMAN RAB11FIP4 RAB2B RAB39B RAB3B RAB7B RAB8B RAC2 RADIL RADX RAET1E RAG1 RAI2 RAP1GAP RAP2A RARB RASAL1 RASGEF1C RASGRF1 RASL12 RASSF10 RBFOX2 RBFOX3 RBM46 RBM47 RBP4 RDH12 RDM1 REP15 REPS2 REV3L RFC3 RFC5 RGS7 RHOU RHOV RILP RIMBP3 RIMKLA RIMS3 RIMS4 RIPOR2 RLBP1 RNASE4 RNASE7 RND1 RND2 RNF112 RNF122 RNF125 RNF152 RNF175 RNF19B RNF213 RNF224 RNF227 RNF43 RNF44 ROBO4 ROPN1L ROR1 ROR2 RPGRIP1 RPRM RSPO1 RTEL1 RTL3 RTL9 RXFP3 RXFP4 RXRG RYR1 S100A2 S100P S1PR3 SAC3D1 SACK1B SACK1D SACK1H SAMD11 SAMD3 SAMD5 SAT1 SAXO4 SCAND1 SCARA5 SCART1 SCD SCG3 SCG5 SCGN SCIN SCN11A SCN1B SCN2A SCN3A SCN3B SCN5A SCN8A SCRG1 SDC1 SDC4 SECISBP2 SECTM1 SELL SELPLG SEMA3D SEMA3E SEMA3G SEMA5A SEMA7A SEPTIN12 SEPTIN4 SERINC5 SERPINA1 SERPINB10 SERPINB2 SERPINB5 SERPINB6 SERPINB7 SERPINE1 SERPINI1 SERTM1 SEZ6 SFN SFRP1 SFT2D2 SGIP1 SGMS2 SH2D1B SH2D3A SH2D5 SH3GL2 SHCBP1 SHE SHF SHISA2 SHISA9 SHISAL1 SHOC1 SHROOM4 SIDT2 SIGLEC14 SIRPA SIX2 SKA1 SKAP2 SKIDA1 SKOR1 SKP2 SLC13A2 SLC13A3 SLC13A5 SLC14A2 SLC16A2 SLC17A7 SLC22A16 SLC24A3 SLC25A10 SLC25A18 SLC25A23 SLC25A32 SLC25A45 SLC26A1 SLC26A4 SLC27A6 SLC29A4 SLC2A10 SLC2A4RG SLC30A3 SLC33A2 SLC34A1 SLC35F3 SLC38A3 SLC38A4 SLC3A2 SLC40A1 SLC41A3 SLC44A1 SLC45A1 SLC4A10 SLC4A5 SLC4A8 SLC52A1 SLC52A3 SLC68A1 SLC6A12 SLC6A17 SLC6A20 SLC6A6 SLC7A5 SLC7A7 SLC7A8 SLC8A1 SLC8B1 SLCO1A2 SLCO2A1 SLIT3 SLITRK5 SLITRK6 SLPI SMC2 SMIM38 SMIM47 SMKR1 SMPDL3B SMURF1 SNAP25 SNAP91 SNCA SNCB SNX29 SORBS2 SORL1 SOWAHA SOX2 SOX30 SOX8 SP4 SP9 SPAG5 SPATA12 SPINT1 SPMIP1 SPN SPON2 SPRYD4 SPSB4 SPTB SQOR SRD5A3 SRGAP1 SRGAP3 SRSF12 SSC4D SSRP1 SSTR2 SSU72L2 ST3GAL3 ST3GAL5 ST6GALNAC2 ST6GALNAC3 ST6GALNAC4 ST6GALNAC5 ST6GALNAC6 STAG3 STARD4 STARD5 STC1 STEAP1 STEAP2 STK17A STK38L STMN2 STMN3 STMND1 STON1 STON1-GTF2A1L STON2 STPG4 STX1B STXBP6 STYXL2 SUCNR1 SUFU SULT1B1 SUSD2 SUSD3 SUSD4 SUV39H1 SYBU SYCE1L SYK SYN1 SYNC SYNGR3 SYPL2 SYT11 SYT12 SYT13 SYT16 SYT6 SYT7 TAF11L11 TAF11L12 TAF11L13 TAF11L14 TAFA3 TAFA5 TAGLN TAGLN3 TARS2 TARS3 TAS1R3 TBC1D5 TBL1X TBX3 TCEA3 TCEAL3 TCF7 TCN1 TCN2 TCP10L TCP11 TCTN2 TDRD5 TEAD2 TECTA TENM1 TENM4 TENT5B TENT5C TET1 TEX14 TEX19 TEX48 TFAP2B TFAP2E TFCP2L1 TFPI TGFB1 TGFB2 TGFB3 TGFBR2 TGM5 TH THAP2 THBS1 THBS3 THBS4 THPO THSD4 THSD7B TIGD3 TIMELESS TIMP2 TJP3 TLCD2 TLE2 TLE3 TLR2 TM4SF18 TMC8 TMED8 TMEFF2 TMEM116 TMEM130 TMEM145 TMEM151B TMEM158 TMEM170B TMEM178A TMEM179 TMEM187 TMEM190 TMEM200A TMEM221 TMEM229B TMEM239 TMEM240 TMEM255A TMEM269 TMEM37 TMEM38B TMEM51 TMEM52 TMEM52B TMEM54 TMEM64 TMEM70 TMEM74 TMEM74B TMEM87A TMEM87B TMEM98 TMOD1 TMOD2 TMSB15A TMT1A TMT1B TMTC2 TNFAIP6 TNFRSF11A TNFRSF13C TNFRSF17 TNFRSF9 TNFSF13 TNFSF14 TNFSF4 TNK1 TNNC2 TNNI3 TNNI3K TNNT1 TNRC6A TNS4 TOB1 TOX TP53I11 TPBGL TRAF1 TRAF4 TRAIP TREM2 TREML1 TRERF1 TRIM14 TRIM29 TRIM43B TRIM48 TRIM49 TRIM49B TRIM49C TRIM55 TRIM6 TRIM64 TRIM64B TRIM68 TRIM73 TRIM74 TRIO TRPA1 TRPM6 TRPM8 TRPV4 TSGA13 TSLP TSPAN15 TSPAN2 TSPAN33 TSPYL4 TSR2 TTC28 TTC38 TTLL3 TTYH2 TUBB1 TUBB3 TUBB4A TUBB6 TVP23A TXK TXLNB TXNDC16 TXNDC2 TYRP1 UBE2QL1 UBL3 UCN UCN2 UCP2 UFSP1 UNC13A UNC5B UNC5C UPK2 USH1G USP2 UTS2 VAT1L VAV3 VGF VGLL3 VIT VMA22 VSTM1 VTCN1 VWA1 VWA2 VWA5B2 VXN WDFY4 WDR72 WFDC1 WFDC2 WIPI1 WNK3 WNT10A WNT11 WNT2B WNT3 WNT4 WNT7A WNT7B WNT9A WWTR1 XG XK XYLT1 YPEL4 ZBED1 ZBTB37 ZBTB4 ZC3H10 ZC3H6 ZCCHC17 ZDHHC23 ZFP1 ZFP2 ZFP57 ZFP92 ZFYVE28 ZFYVE9 ZMYND12 ZNF100 ZNF114 ZNF132 ZNF135 ZNF138 ZNF157 ZNF185 ZNF253 ZNF254 ZNF257 ZNF267 ZNF273 ZNF280A ZNF317 ZNF331 ZNF367 ZNF385A ZNF395 ZNF43 ZNF430 ZNF436 ZNF469 ZNF486 ZNF492 ZNF501 ZNF521 ZNF525 ZNF534 ZNF536 ZNF580 ZNF595 ZNF610 ZNF648 ZNF652 ZNF66 ZNF660 ZNF675 ZNF676 ZNF678 ZNF681 ZNF695 ZNF705A ZNF708 ZNF714 ZNF716 ZNF718 ZNF724 ZNF727 ZNF728 ZNF729 ZNF730 ZNF732 ZNF736 ZNF737 ZNF813 ZNF823 ZNF829 ZNF85 ZNF878 ZNF888 ZNF90 ZNF92 ZNF93 ZNF98 ZSCAN30 ZSCAN4 ZSWIM4 ZSWIM5

Column: pbio.3001317.s017.xlsx-A375-gene_name
Genes (1857): A4GALT ABCA6 ABCA8 ABCB4 ABCC3 ABCC8 ABCG1 ABCG5 ABHD1 ABI3BP ACADL ACAN ACBD7 ACE ACKR3 ACOT11 ACOT13 ACOX2 ACP3 ACRBP ACRV1 ACSBG1 ACSL4 ACSL6 ACTC1 ACTMAP ACVR1C ACYP2 ADAM12 ADAMTS1 ADAMTS12 ADAMTS3 ADAMTS4 ADAMTS5 ADAMTS8 ADAMTSL1 ADARB2 ADCY1 ADCYAP1R1 ADGRF3 ADGRF5 ADGRL4 ADH1C ADI1 ADM ADM2 ADO ADPRHL1 ADRA1B ADRA1D ADTRP AFAP1 AGAP2 AGMO AGPAT4 AGRN AGTR1 AHNAK AHNAK2 AIFM3 AK5 AK9 AKAP12 AKAP13 AKAP5 AKR1B10 AKR1E2 AKT3 ALDH4A1 ALDH5A1 ALDOC ALOX15B ALOXE3 ALPK2 ALX4 AMACR AMMECR1 ANG ANGPT4 ANGPTL1 ANKK1 ANKRD10 ANKRD22 ANKRD24 ANKRD29 ANKRD33B ANKRD34A ANKRD46 ANKRD52 ANKRD6 ANKRD65 ANLN ANO2 ANO4 ANO5 ANTXR1 AOAH AOC3 AOX1 AP3B2 APLN APLP2 APOBEC3A APOBEC3B APOC1 APOD APOL3 AQP3 AQP5 AQP7 ARHGAP25 ARHGAP30 ARHGAP39 ARHGDIB ARHGEF16 ARHGEF28 ARHGEF5 ARID3A ARL15 ARL6IP1 ARMC10 ARMC12 ARMH1 ARTN AS3MT ASAP2 ASAP3 ASB2 ASIC2 ASTN1 ATF3 ATF5 ATOH8 ATP1A3 ATP1B2 ATP2A3 ATP6V1G2 AURKA AUTS2 AXIN2 AXL B3GALT2 B3GNT5 B4GALNT3 BAALC BACH2 BAHCC1 BAIAP3 BAK1 BANK1 BBS10 BCAR1 BCAS3 BCL11B BCL2A1 BCORL1 BDNF BEND5 BEND7 BEST3 BEX5 BFSP1 BHLHE40 BICC1 BMF BMP2 BMP7 BNIP3L BNIP5 BOC BPNT1 BRI3BP BRINP2 BRME1 BRMS1L BSCL2 BTBD19 BUB1B-PAK6 BZW1 C10orf95 C11orf71 C11orf86 C11orf96 C12orf76 C14orf132 C16orf54 C17orf107 C17orf58 C18orf32 C1QL1 C1QL4 C1orf115 C20orf144 C22orf15 C2orf72 C3 C5orf58 C6orf118 C6orf120 C7 C7orf57 C8orf48 C8orf58 C9orf152 CA12 CA2 CA9 CABLES1 CACNA1H CACNA2D2 CACNG7 CALB1 CALB2 CALCRL CAMK1 CAMK2A CAND2 CAP2 CAPN3 CAPN5 CARD16 CARNS1 CASS4 CASTOR1 CATIP CATSPERE CATSPERZ CAV2 CAVIN2 CBLB CBLN3 CBS CBX7 CCDC106 CCDC107 CCDC134 CCDC148 CCDC15 CCDC150 CCDC154 CCDC167 CCDC169 CCDC184 CCDC188 CCDC88C CCER2 CCL2 CCL26 CCN1 CCN2 CCN5 CCNA1 CCNB1 CCNB2 CCND1 CCR10 CCR4 CD163 CD163L1 CD177 CD200 CD247 CD34 CD40 CD53 CD82 CDC25C CDC34 CDC42BPG CDC42EP5 CDH10 CDH15 CDH18 CDH23 CDH5 CDHR1 CDIPT CDK1 CDK16 CDKL4 CDKN1A CDKN1C CEBPA CECR2 CELF6 CEND1 CENPE CENPW CEP128 CEP15 CEP162 CEP295NL CEP85L CERS4 CES3 CFAP206 CFAP300 CFAP43 CFAP45 CFAP46 CFAP52 CFAP57 CFAP58 CFHR1 CGN CHAC1 CHD7 CHIC1 CHRD CHRDL1 CHRFAM7A CHRNA1 CHRNA3 CHRNA7 CHRNA9 CHRNB2 CHST1 CHST12 CHST15 CHST4 CHST6 CIB2 CIMAP1D CIMAP3 CIMIP2C CIMIP5 CITED2 CITED4 CKMT1A CKMT1B CLCF1 CLCNKB CLDN2 CLDN4 CLIC4 CLIP2 CLIP4 CLN6 CLSTN2 CMIP CMTM5 CNBD2 CNGA1 CNKSR1 CNOT3 COBL COCH COL11A1 COL12A1 COL13A1 COL14A1 COL28A1 COL4A4 COL5A1 COL8A2 COL9A1 COLEC11 COLQ CORO2A COX15 COX6A1 CPA4 CPE CPEB2 CPEB3 CPEB4 CPNE2 CPNE3 CPNE7 CPNE9 CRABP1 CREBRF CRIP1 CRIP3 CRISP2 CRISPLD1 CRISPLD2 CRLF1 CRMP1 CRNN CSF2 CSMD2 CSMD3 CSRP2 CT55 CTH CTIF CTLA4 CTSH CTSO CTSV CUBN CX3CL1 CXCL17 CXCL3 CXCL8 CYP26B1 CYP2C18 CYP2S1 CYP3A5 CYP4F2 CYP4F3 CYP4X1 CYP7B1 CYS1 DACH1 DAND5 DBF4B DCAF4L1 DCC DCHS1 DCLK1 DCST2 DCT DDAH1 DDN DEFB124 DENND1B DENND1C DENND2A DENND2C DENND5B DEPDC1B DEPP1 DFFB DHRS2 DICER1 DIO2 DIRAS1 DIXDC1 DLGAP5 DLL1 DLX3 DMAC2 DMBX1 DMKN DNAAF11 DNAH11 DNAH12 DNAJC1 DNAJC10 DNER DNM3 DOC2A DOCK10 DOCK2 DOCK3 DOCK6 DPPA2 DRAXIN DRC10 DRC2 DRICH1 DSG2 DSN1 DSP DTNA DTX1 DTX4 DUSP5 DUSP9 DYNAP DYNLT3 DYNLT4 EBF1 EBF2 EBI3 ECM2 EDA EDARADD EDN1 EDN2 EEF1A2 EFCC1 EFHD1 EGR2 EHF ELAPOR1 ELFN2 ELK3 ELOVL2 ELOVL3 ELOVL7 EMC6 EMID1 EMILIN3 ENC1 ENPEP ENPP1 ENPP2 ENPP5 ENTPD7 EPB41L5 EPCAM EPDR1 EPHA10 EPHB1 EPHB3 EPHB6 EPHX1 EPN3 EPS8L1 EPSTI1 EPX ERBB2 ERFE ESPNL ESR1 ESYT3 ETFRF1 ETNPPL ETS1 ETV7 EVA1A EVPL EXOC3L1 EXT1 F11R F2 F2RL2 F8 FA2H FAAP24 FABP4 FAIM2 FAM131B FAM149A FAM149B1 FAM167B FAM222B FAM227B FAM241B FAM43A FAM47E FAM53A FAM78A FAM78B FAM81A FANCI FARS2 FAT3 FAXDC2 FBLL1 FBLN1 FBLN5 FBLN7 FBN2 FBP1 FBXL20 FBXL22 FBXO10 FBXO16 FBXO27 FBXO6 FCGRT FCMR FCRLB FDCSP FES FFAR1 FGD3 FGF1 FGF2 FGFBP2 FGFR2 FGFR4 FHIP2A FILIP1L FJX1 FKBP7 FLG FLI1 FLRT1 FLT4 FMO5 FMOD FN1 FNDC3A FNIP2 FOLH1 FOLR1 FOXA3 FOXD3 FOXI3 FOXM1 FRAS1 FREM2 FRK FRMPD1 FRMPD4 FRRS1 FRS2 FSCN2 FSTL1 FTCD FUOM FUT1 FUT4 FXYD1 FXYD3 FXYD6 FXYD6-FXYD2 FXYD7 FZD4 FZD8 FZD9 G3BP1 GAA GABARAPL1 GABRA5 GABRA6 GABRD GABRG3 GABRR2 GAL GAL3ST4 GALNT12 GALNT13 GALNT4 GALNTL6 GAP43 GAREM1 GAST GATA3 GBP2 GBX2 GCHFR GCNT1 GCNT2 GCNT3 GDF15 GDPD2 GFI1 GGT5 GIMAP1-GIMAP5 GIMAP5 GIMAP6 GJB1 GJB2 GJB4 GK5 GLDC GLDN GLI2 GLIPR1 GLIPR1L2 GLIS1 GLP2R GLUL GMFB GNA13 GOLGA8H GOLGA8N GPAT3 GPC2 GPD1 GPER1 GPIHBP1 GPM6A GPM6B GPNMB GPR132 GPR137B GPR179 GPRC5B GPRC5C GPX7 GRB10 GRHL1 GRHL3 GRID1 GRIN2B GRIN2C GRIN2D GRM5 GRM7 GRPR GRTP1 GSG1 GSK3B GTSE1 GXYLT1 GYPE H2AC11 H2AC15 H2AC25 H2AC6 H2AC8 H2BC11 H2BC12 H2BC15 H2BC18 H2BC21 H2BC5 H2BC9 H3-7 H3C10 H3C13 H3C6 H4C12 H4C16 H4C8 H4C9 HABP4 HACD2 HAPLN2 HAPLN3 HAPLN4 HAS2 HAS3 HBA1 HBP1 HBS1L HCN2 HDAC4 HDAC9 HDHD3 HECW1 HEG1 HERC5 HES7 HFE HHIP HHIPL1 HIC1 HIPK3 HJURP HMGA2 HNRNPH2 HNRNPUL1 HOGA1 HOMEZ HOXA13 HOXA7 HOXC11 HOXD11 HPCAL4 HPGD HPX HS6ST1 HSD11B1 HSD17B3 HSD3B1 HSD3B2 HSP90AA1 HSPA12A HSPB3 HSPG2 HTRA3 HYAL1 HYDIN IDS IDUA IER3 IER5L IFI44L IFITM10 IFNLR1 IGF2 IGF2BP3 IGFBP5 IGFBPL1 IGFN1 IGSF1 IGSF11 IGSF8 IGSF9 IHH IKZF2 IKZF4 IL10RA IL16 IL1A IL2RB IL2RG IL37 IL6R INHA INIP INSYN1 INSYN2B INTS6L IP6K3 IPO9 IQANK1 IQCM IRF5 IRF6 IRGM IRS1 IRS2 ITGA10 ITGA11 ITGB4 ITGB8 ITGBL1 ITIH3 ITIH6 ITPKA ITPRID1 JADE2 JAKMIP2 JCAD JPH2 JPH4 JUN JUP KBTBD11 KCNAB2 KCNC1 KCNC3 KCNC4 KCND2 KCND3 KCNH1 KCNH2 KCNH5 KCNIP1 KCNIP3 KCNJ10 KCNJ11 KCNK2 KCNK3 KCNK5 KCNMA1 KCNMB4 KCNN2 KCNN3 KCNQ3 KCNQ4 KCNV1 KCTD16 KDELR3 KEAP1 KIAA0040 KIF12 KIF17 KIF18A KIF1A KIF25 KIF2C KIF4A KIF6 KIRREL2 KISS1 KIT KLF12 KLF4 KLF7 KLHDC1 KLHDC7A KLHL11 KLHL15 KLHL3 KLHL38 KLK1 KLK6 KLRG1 KNL1 KPNA2 KPNA5 KRT13 KRT14 KRT15 KRT19 KRT32 KRT34 KRT6A KRT6B KRT80 KRT83 KRT9 KRTAP2-3 KRTAP4-11 KRTAP4-7 KRTAP4-8 KRTAP4-9 KSR2 L3MBTL3 LAD1 LAMC3 LARGE1 LARGE2 LBH LCK LCN2 LEKR1 LEMD1 LGALS7B LHX6 LIMK1 LIN28B LIPC LLGL2 LMNTD1 LMO1 LMO2 LMO7 LMOD3 LMTK3 LMX1B LNP1 LNPEP LOXL2 LOXL3 LPAR1 LPAR2 LPAR5 LPCAT3 LRFN4 LRFN5 LRG1 LRIG1 LRP1 LRP3 LRP4 LRRC15 LRRC20 LRRC3 LRRC46 LRRC49 LRRC4C LRRC7 LRRC75B LRRIQ1 LRRN4 LSR LTA LTBP1 LTK LUM LY6D LY6K LY96 LYG1 LYPD3 LYPD6B LYRM9 MACROD2 MAD2L2 MADCAM1 MAFA MAFB MAFK MAGEB6 MAGEB6B MAGEC3 MAGI2 MAK MAML3 MAN1C1 MAOB MAP2 MAP3K15 MAP3K7CL MAP3K8 MAP6D1 MAPK10 MAPK13 MAPK15 MAPK4 MAPKAPK2 MAPRE1 MARCHF4 MARCKS MAT1A MATN3 MBL2 MBNL3 MBOAT4 MC5R MCEMP1 MCF2L MCF2L2 MCM7 MDGA1 ME3 MEAK7 MED24 MEGF10 MEI4 MERTK MESP1 METRN METTL1 MFAP3L MGAT4A MICU3 MIMS2 MIOX MKNK2 MLEC MMAA MME MMP24 MMP24OS MMP3 MMP9 MNS1 MON1B MOSPD2 MPP2 MPRIP MR1 MROH7 MS4A15 MSC MSL2 MSRB3 MSS51 MT-ND6 MT1F MT1X MTARC2 MTHFD2 MTRF1L MTUS2 MUC15 MUC16 MUC20 MVB12A MVP MYC MYH2 MYH7B MYL11 MYL2 MYO1A MYO1D MYO1G MYO7A MYOM1 MYOM3 MYORG MYOZ1 MYPN MYRF N4BP3 NABP1 NALCN NAPEPLD NAT14 NAT2 NAV3 NCKAP1L NCOR2 NCR1 NCS1 NDNF NDP NDRG2 NDST3 NECTIN1 NEDD4 NEK10 NEK2 NEK3 NEURL1B NEURL3 NEUROG2 NEXN NFASC NGF NHLH2 NIBAN1 NID2 NIM1K NKAIN1 NKD1 NKD2 NLK NLRP1 NLRP11 NLRP12 NLRP3 NLRP7 NME9 NMNAT2 NOD1 NOD2 NOG NOS1AP NOXRED1 NPAS2 NPB NPFFR1 NPIPB9 NPM2 NPPB NPPC NPTX1 NPTX2 NPW NPY NPY1R NR0B1 NR4A1 NR4A2 NR4A3 NRG4 NRIP3 NRTN NSG1 NT5DC2 NT5DC3 NT5E NTN4 NTN5 NTRK1 NTS NTSR1 NUAK1 NUDT8 NUP210 NUTM2D NWD1 NWD2 NXN NXNL2 NXPH2 NXPH3 NXPH4 NYNRIN OAF OAS1 OASL OBSCN ODAPH ODC1 OGFRL1 OLFM2 OLFML3 OLR1 OMD OMP ONECUT1 OPN3 OPRL1 OR4N2 OSGIN1 OTOP2 P2RY1 PACSIN3 PADI3 PAEP PAK6 PALD1 PALM3 PALMD PANX2 PAPPA PAPSS2 PAQR5 PAQR9 PARVG PATL2 PAX4 PAX6 PBK PBXIP1 PCDH15 PCDH20 PCDHB1 PCDHB9 PCSK1N PCSK2 PCSK6 PDCD1LG2 PDE1C PDE2A PDE4B PDE4C PDE5A PDE6A PDE7B PDGFB PDGFD PDGFRB PDK3 PELI2 PEX39 PFKFB1 PGBD5 PGM2L1 PHETA1 PHOSPHO1 PHYHIP PI15 PI16 PIANP PID1 PIERCE1 PIGZ PIK3AP1 PIK3R2 PIK3R3 PIK3R6 PIM1 PIMREG PKD1L2 PKD2 PKHD1L1 PKIB PKP3 PLA2G4C PLAGL1 PLAT PLAU PLCG2 PLCXD3 PLD4 PLEKHA6 PLIN4 PLIN5 PLK1 PLPPR5 PLTP PMEL PMEPA1 PMF1 PMF1-BGLAP PNCK POC1B-GALNT4 PODXL POLA2 POLE2 POR POSTN POTEC POU2F3 POU3F1 POU5F1B POU6F1 PPCDC PPEF1 PPFIA2 PPFIBP2 PPL PPM1H PPP1CA PPP1R1B PPP1R1C PPP2R2C PPP2R3B PPP3CB PRADC1 PRAF2 PRAMEF12 PRAMEF20 PRAMEF4 PRAMEF8 PRDM1 PRDM12 PRDM16 PRF1 PRG2 PRIMA1 PRKAG2 PRKCA PRKCE PRKCG PROB1 PRPH PRR11 PRR29 PRR5L PRR9 PRRT1 PRRT2 PRRX2 PRSS23 PRSS35 PRX PSAPL1 PSAT1 PSD2 PSG1 PSG4 PSG9 PSORS1C1 PTCHD4 PTGDR2 PTGER4 PTGFR PTGS2 PTK2 PTPN6 PTPN7 PTPRD PTPRH PTPRM PXDN PXMP4 QPRT QTMAN RAB11FIP4 RAB2B RAB39B RAB3B RAB7B RAB8B RAC2 RADIL RADX RAET1E RAG1 RAI2 RAP1GAP RAP2A RARB RASAL1 RASGEF1C RASGRF1 RASL12 RASSF10 RBFOX2 RBFOX3 RBM46 RBM47 RBP4 RDH12 RDM1 REP15 REPS2 REV3L RFC3 RFC5 RGS7 RHOU RHOV RILP RIMBP3 RIMKLA RIMS3 RIMS4 RIPOR2 RLBP1 RNASE4 RNASE7 RND1 RND2 RNF112 RNF122 RNF125 RNF152 RNF175 RNF19B RNF213 RNF224 RNF227 RNF43 RNF44 ROBO4 ROPN1L ROR1 ROR2 RPGRIP1 RPRM RSPO1 RTEL1 RTL3 RTL9 RXFP3 RXFP4 RXRG RYR1 S100A2 S100P S1PR3 SAC3D1 SACK1B SACK1D SACK1H SAMD11 SAMD3 SAMD5 SAT1 SAXO4 SCAND1 SCARA5 SCART1 SCD SCG3 SCG5 SCGN SCIN SCN11A SCN1B SCN2A SCN3A SCN3B SCN5A SCN8A SCRG1 SDC1 SDC4 SECISBP2 SECTM1 SELL SELPLG SEMA3D SEMA3E SEMA3G SEMA5A SEMA7A SERINC5 SERPINA1 SERPINB10 SERPINB2 SERPINB5 SERPINB6 SERPINB7 SERPINE1 SERPINI1 SERTM1 SEZ6 SFN SFRP1 SFT2D2 SGIP1 SGMS2 SH2D1B SH2D3A SH2D5 SH3GL2 SHCBP1 SHE SHF SHISA2 SHISA9 SHISAL1 SHOC1 SHROOM4 SIDT2 SIGLEC14 SIRPA SIX2 SKA1 SKAP2 SKIDA1 SKOR1 SKP2 SLC13A2 SLC13A3 SLC13A5 SLC14A2 SLC16A2 SLC17A7 SLC22A16 SLC24A3 SLC25A10 SLC25A18 SLC25A23 SLC25A32 SLC25A45 SLC26A1 SLC26A4 SLC27A6 SLC29A4 SLC2A10 SLC2A4RG SLC30A3 SLC33A2 SLC34A1 SLC35F3 SLC38A3 SLC38A4 SLC3A2 SLC40A1 SLC41A3 SLC44A1 SLC45A1 SLC4A10 SLC4A5 SLC4A8 SLC52A1 SLC52A3 SLC68A1 SLC6A12 SLC6A17 SLC6A20 SLC6A6 SLC7A5 SLC7A7 SLC7A8 SLC8A1 SLC8B1 SLCO1A2 SLCO2A1 SLIT3 SLITRK5 SLITRK6 SLPI SMC2 SMKR1 SMPDL3B SMURF1 SNAP25 SNAP91 SNCA SNCB SNX29 SORBS2 SORL1 SOWAHA SOX2 SOX30 SOX8 SP4 SP9 SPAG5 SPATA12 SPINT1 SPN SPON2 SPRYD4 SPSB4 SPTB SQOR SRD5A3 SRGAP1 SRGAP3 SRSF12 SSC4D SSRP1 SSTR2 SSU72L2 ST3GAL3 ST3GAL5 ST6GALNAC2 ST6GALNAC3 ST6GALNAC4 ST6GALNAC5 ST6GALNAC6 STAG3 STARD4 STARD5 STC1 STEAP1 STEAP2 STK17A STK38L STMN2 STMN3 STMND1 STON1 STON1-GTF2A1L STON2 STPG4 STX1B STXBP6 SUCNR1 SUFU SULT1B1 SUSD2 SUSD3 SUSD4 SUV39H1 SYBU SYCE1L SYK SYN1 SYNC SYNGR3 SYPL2 SYT11 SYT12 SYT13 SYT16 SYT6 SYT7 TAFA3 TAFA5 TAGLN TAGLN3 TARS2 TARS3 TAS1R3 TBC1D5 TBL1X TBX3 TCEA3 TCEAL3 TCF7 TCN1 TCN2 TCP10L TCP11 TCTN2 TDRD5 TEAD2 TECTA TENM1 TENM4 TENT5B TENT5C TET1 TEX14 TEX19 TEX48 TFAP2B TFAP2E TFCP2L1 TFPI TGFB1 TGFB2 TGFB3 TGFBR2 TGM5 TH THAP2 THBS1 THBS3 THBS4 THPO THSD4 THSD7B TIGD3 TIMELESS TIMP2 TJP3 TLCD2 TLE2 TLE3 TLR2 TM4SF18 TMC8 TMED8 TMEFF2 TMEM116 TMEM130 TMEM145 TMEM151B TMEM158 TMEM170B TMEM178A TMEM179 TMEM187 TMEM190 TMEM200A TMEM221 TMEM229B TMEM239 TMEM240 TMEM255A TMEM269 TMEM37 TMEM38B TMEM51 TMEM52 TMEM52B TMEM54 TMEM64 TMEM70 TMEM74 TMEM74B TMEM87A TMEM87B TMEM98 TMOD1 TMOD2 TMSB15A TMT1A TMT1B TMTC2 TNFAIP6 TNFRSF11A TNFRSF13C TNFRSF17 TNFRSF9 TNFSF13 TNFSF14 TNFSF4 TNK1 TNNC2 TNNI3 TNNI3K TNNT1 TNRC6A TNS4 TOB1 TOX TP53I11 TPBGL TRAF1 TRAF4 TRAIP TREM2 TREML1 TRERF1 TRIM14 TRIM29 TRIM43B TRIM48 TRIM49 TRIM49B TRIM49C TRIM55 TRIM6 TRIM64 TRIM64B TRIM68 TRIM73 TRIM74 TRIO TRPA1 TRPM6 TRPM8 TRPV4 TSGA13 TSLP TSPAN15 TSPAN2 TSPAN33 TSPYL4 TSR2 TTC28 TTC38 TTLL3 TTYH2 TUBB1 TUBB3 TUBB4A TUBB6 TVP23A TXK TXLNB TXNDC16 TXNDC2 TYRP1 UBE2QL1 UBL3 UCN UCN2 UCP2 UFSP1 UNC13A UNC5B UNC5C UPK2 USH1G USP2 UTS2 VAT1L VAV3 VGF VGLL3 VIT VMA22 VSTM1 VTCN1 VWA1 VWA2 VWA5B2 VXN WDFY4 WDR72 WFDC1 WFDC2 WIPI1 WNK3 WNT10A WNT11 WNT2B WNT3 WNT4 WNT7A WNT7B WNT9A WWTR1 XG XK XYLT1 YPEL4 ZBED1 ZBTB37 ZBTB4 ZC3H10 ZC3H6 ZCCHC17 ZDHHC23 ZFP1 ZFP2 ZFP57 ZFP92 ZFYVE28 ZFYVE9 ZMYND12 ZNF100 ZNF114 ZNF117 ZNF132 ZNF135 ZNF138 ZNF157 ZNF185 ZNF253 ZNF254 ZNF257 ZNF267 ZNF273 ZNF280A ZNF317 ZNF331 ZNF367 ZNF385A ZNF395 ZNF43 ZNF430 ZNF436 ZNF469 ZNF486 ZNF492 ZNF501 ZNF521 ZNF525 ZNF534 ZNF536 ZNF580 ZNF595 ZNF610 ZNF648 ZNF652 ZNF66 ZNF660 ZNF675 ZNF676 ZNF678 ZNF681 ZNF695 ZNF705A ZNF708 ZNF714 ZNF716 ZNF718 ZNF724 ZNF727 ZNF728 ZNF729 ZNF730 ZNF732 ZNF736 ZNF737 ZNF813 ZNF823 ZNF829 ZNF85 ZNF878 ZNF888 ZNF90 ZNF92 ZNF93 ZNF98 ZSCAN30 ZSCAN4 ZSWIM4 ZSWIM5
